Paper: PMC7225950
Gene lists read by software from the paper's tables and supplementary files (Rummagene). Names were converted to human gene symbols, whatever the organism studied; row order is not kept.

Column: cells-09-00798.nxml--Unnamed_1
Caption: **Table 1**  In vitro assessment of intracellular virus-induced signaling in OAd.TNFa-IL2-infected SK-MEL-28 melanoma cells or dendritic cells (DCs), evaluated by RNA-sequencing: Top 8 genes showing the most marked upregulation in RNA expression levels as measured through RNA-sequencing (Poisson distribution filtering applied) are listed. Note that the virus codes for TNFa and IL-2 but transgene expression is linked to replication, which only occurs in tumor cellsAbbreviationIL-2TNFaUBDHIST1H2AICCL2ABHD14A-ACY1MTPNIL32LOC101929802LOC102724994ZNF816-ZNF321PHSPE1-MOB4NPIPA3CXCL9GP1BA
Genes (12): CXCL9, CCL2, ABHD14A-ACY1, MTPN, GP1BA, ZNF816-ZNF321P, IL2, NPIPA3, H2AC13, IL32, UBD, HSPE1-MOB4
